Paper: PMC11655340
Source: Rummagene, which extracts columns of genes from supplementary tables. Genes are given as human symbols even where the study used another organism, and not in the table's order.

Column: fonc-14-1472560.nxml-Table_2-No
Genes (6): FAS ID3 IGLL5 MAP2K1 TET2 VPREB1
